Paper: PMC3668197
Source: Rummagene, which extracts columns of genes from supplementary tables. Genes are given as human symbols even where the study used another organism, and not in the table's order.

Column: 1471-2164-14-350.nxml--Gene_name
Caption: heterozygous SNP were found in 9 of these genes (17 SNP in total; Table **6**)  List of known imprinted genes with expressed SNPNNATNAP1L5UBE3ANAT15GAB1BLCAPCOPG2ASB4
Genes (8): ASB4, BLCAP, COPG2, GAB1, NAA60, NAP1L5, NNAT, UBE3A
